Source: Rummagene, which extracts columns of genes from supplementary tables. Genes are given as human symbols even where the study used another organism, and not in the table's order.

Genes (101): AHR, ARID5B, ARNT, ATF6, BACH1, BACH2, BPTF, CCDC6, CDC5L, CEBPA, CEBPB, CREB1, DDIT3, EGR2, EGR4, ELK1, EN1, FOXA2, FOXC1, FOXD1, FOXD3, FOXF2, FOXI1, FOXJ2, FOXL1, FOXO1, FOXO3, FOXO4, FOXQ1, GATA1, GATA2, GATA3, GATA6, GFI1, HLF, HMX1, HNF1A, HNF4A, HOXA3, HSF1, HSF2, IKZF1, IRF1, IRF2, IRF7, JUN, KLF12, LHX3, MAX, MECOM, MEF2A, MEIS1, MSX1, MYB, MYOD1, MZF1, NF1, NFE2, NFE2L1, NFIL3, NKX3-1, NR6A1, PAX2, PAX3, PAX4, PAX5, PAX6, PBX1, PLXNA2, POU3F2, POU6F1, PPARA, PPARG, REPIN1, REST, RFX1, RREB1, RUNX1, SOAT1, SOX5, SOX9, SPZ1, SREBF1, SRF, SRY, STAT1, STAT3, STAT5A, STAT5B, TBP, TCF3, TLX2, TP53, VSX2, XBP1, YY1, ZBTB6, ZEB1, ZIC1, ZIC2, ZIC3
Column: 41419_2022_5212_MOESM3_ESM.xlsx-tfbs_output_downregulated_D8_RA-Unnamed_1
Caption: Supplementary Table 4

Genes (107): AHR, ARID5B, ARNT, ATF6, BACH1, BACH2, BPTF, CCDC6, CDC5L, CEBPA, CEBPB, CREB1, DDIT3, EGR1, EGR2, EGR3, EGR4, ELK1, EN1, FOXA2, FOXC1, FOXD1, FOXD3, FOXF2, FOXI1, FOXJ2, FOXL1, FOXO1, FOXO3, FOXO4, FOXQ1, GATA1, GATA2, GATA3, GATA6, GFI1, GTF3A, HLF, HMX1, HNF1A, HNF4A, HOXA3, HSF1, HSF2, IKZF1, IRF1, IRF2, IRF7, JUN, KLF12, LHX3, MAX, MECOM, MEF2A, MEIS1, MSX1, MYB, MYCN, MYOD1, MZF1, NF1, NFE2, NFE2L1, NFIL3, NKX3-1, NR6A1, PATZ1, PAX2, PAX3, PAX4, PAX5, PAX6, PBX1, PLXNA2, POU3F2, POU6F1, PPARA, PPARG, REPIN1, REST, RFX1, RREB1, RUNX1, SOAT1, SOX5, SOX9, SP1, SPZ1, SREBF1, SRF, SRY, STAT1, STAT3, STAT5A, STAT5B, TBP, TCF3, TLX2, TP53, VSX2, XBP1, YY1, ZBTB6, ZEB1, ZIC1, ZIC2, ZIC3
Column: 41419_2022_5212_MOESM3_ESM.xlsx-tfbs_output_upregulated_D8_RA_O-Unnamed_1
Caption: Supplementary Table 4

Paper: PMC9445031
